Gene lists read by software from the paper's tables and supplementary files (Rummagene). Names were converted to human gene symbols, whatever the organism studied; row order is not kept.

Genes (9): C12orf57, C9, C7, C2, C3, C4A, C5, C6, SUPT20H
Column: RA-014-D4RA03735A-s001.pdf-7-Atom_1

Genes (13): C9, PLAC8, NUCLEOLIN, C3, C4A, C5, TBL1XR1, C12orf57, C7, POLR3H, C6, SUPT20H, BBS9
Column: RA-014-D4RA03735A-s001.pdf-10-Atom_1

Genes (10): PLAC8, C4A, C9, C3, C7, SUPT20H, C2, C6, C12orf57, C5
Column: RA-014-D4RA03735A-s001.pdf-14-A; RA-014-D4RA03735A-s001.pdf-33-Atom

Genes (12): C3, BBS9, SUPT20H, C9, PLAC8, C4A, C12orf57, C5, C7, C2, C6, NUCLEOLIN
Column: RA-014-D4RA03735A-s001.pdf-14-C

Genes (6): C5, C2, C4A, C6, C3, C7
Column: RA-014-D4RA03735A-s001.pdf-19-S1; RA-014-D4RA03735A-s001.pdf-32-Atom

Genes (14): TBL1XR1, C6, NUCLEOLIN, C3, C2, POLR3H, C5, PLAC8, C7, SUPT20H, C4A, C12orf57, BBS9, C9
Column: RA-014-D4RA03735A-s001.pdf-24-Atom_1; RA-014-D4RA03735A-s001.pdf-30-S1

Genes (11): PSMD1, NUCLEOLIN, C4A, TBL1XR1, BBS9, C9, PLAC8, C7, C2, CKLF, POLR3H
Column: RA-014-D4RA03735A-s001.pdf-24-Atom_2

Genes (5): C2, C3, C5, C4A, PSMD1
Column: RA-014-D4RA03735A-s001.pdf-26-A

Genes (8): C6, CKLF, BBS9, C4A, C5, C3, C2, C12orf57
Column: RA-014-D4RA03735A-s001.pdf-26-B

Genes (12): CKLF, C6, C4A, POLR3H, BBS9, C2, NUCLEOLIN, C3, C9, C5, CD82, C7
Column: RA-014-D4RA03735A-s001.pdf-26-C

Genes (13): NUCLEOLIN, C7, C5, C2, C9, C6, CD82, POLR3F, BBS9, C4A, TBL1XR1, CNOT11, CKLF
Column: RA-014-D4RA03735A-s001.pdf-26-D

Genes (10): TBL1XR1, C7, C5, NUCLEOLIN, C6, C12orf57, PLAC8, SUPT20H, BBS9, C9
Column: RA-014-D4RA03735A-s001.pdf-27-A

Genes (12): C6, TBL1XR1, C12orf57, C4A, POLR3G, SUPT20H, BBS9, NUCLEOLIN, PLAC8, PSMD1, POLR3H, C9
Column: RA-014-D4RA03735A-s001.pdf-27-D

Genes (9): C3, C6, C2, C9, PSMD1, C4A, C5, C7, C12orf57
Column: RA-014-D4RA03735A-s001.pdf-31-S1

Genes (9): C9, C3, C5, C4A, C2, PLAC8, C7, C6, C12orf57
Column: RA-014-D4RA03735A-s001.pdf-31-C1

Genes (7): PSMD1, C3, C7, C2, C6, C5, C4A
Column: RA-014-D4RA03735A-s001.pdf-32-Atom_1

Genes (7): PLAC8, PSMD1, C4A, C6, C9, C3, C7
Column: RA-014-D4RA03735A-s001.pdf-32-Atom_2

Genes (11): C4A, C6, C2, C7, PSMD1, C3, C12orf57, BBS9, C9, C5, SUPT20H
Column: RA-014-D4RA03735A-s001.pdf-33-Unnamed_0

Genes (13): C9, C4A, C3, PLAC8, C6, TBL1XR1, BBS9, C7, SUPT20H, C5, C2, NUCLEOLIN, C12orf57
Column: RA-014-D4RA03735A-s001.pdf-39-Atom_1

Genes (8): C9, C4A, C6, C12orf57, C2, C3, C5, C7
Column: RA-014-D4RA03735A-s001.pdf-43-A

Genes (11): C5, BBS9, C9, C3, SUPT20H, C12orf57, C7, C4A, C6, C2, PLAC8
Column: RA-014-D4RA03735A-s001.pdf-43-C

Genes (7): MIEN1, POLR3G, CD82, POLR3E, CKLF, CNOT11, POLR3F
Column: RA-014-D4RA03735A-s001.pdf-43-A_1

Genes (8): CDK5RAP1, MIEN1, POLR3F, POLR3G, CNOT11, CD82, CKLF, POLR3E
Column: RA-014-D4RA03735A-s001.pdf-43-B_1

Genes (9): CDK5RAP1, CD82, POLR3E, CKLF, CNOT11, POLR3G, POLR3F, CDK5RAP2, MIEN1
Column: RA-014-D4RA03735A-s001.pdf-43-C_1

Paper: PMC11275565
